Source: Rummagene, which extracts columns of genes from supplementary tables. Genes are given as human symbols even where the study used another organism, and not in the table's order.

Genes (17): FOXO3, HLA-B, IDO1, HLA-A, CXCL10, SPP1, HLA-C, LPL, MT-CO2, IL4, RUNX2, IRF8, CXCL9, IL6, GAPDH, CCL5, TYROBP
Column: 41419_2020_2357_MOESM1_ESM.docx-0-Gene
Caption: performed with SYBR premix Ex Taq (Takara) using QuantStudio 3 (Applied Biosystems) in a **1**  supplementary table 1

Paper: PMC7052156
